Source: Rummagene, which extracts columns of genes from supplementary tables. Genes are given as human symbols even where the study used another organism, and not in the table's order.

Genes (292): A2ML1, ABCB1, ACLY, ADAMTS13, ADAMTS8, ADGRF4, AGER, AIF1, ALDH1L2, ALDH4A1, ALKBH6, ANKDD1A, ANKRD11, APOM, APPL1, ARHGAP33, ASB2, ATOSA, ATP2A1, ATP8A2, ATRNL1, AXIN1, B3GNT3, B4GALT4, BORCS6, BPI, C4orf17, CA9, CACNA1H, CAMTA1, CAPN9, CAPRIN2, CASR, CBR1, CCDC107, CCDC191, CCDC38, CCDC86, CCHCR1, CD6, CDC20B, CEBPZ, CEMIP2, CEP126, CERS5, CES5A, CFAP251, CFAP44, CFB, CFTR, CHD2, CHGB, CHTF18, CLBA1, CLDN20, CLEC4M, CNTNAP3, COL27A1, CPNE4, CPT1A, CRACR2B, CRLF1, CST7, CTC1, CYP3A43, DDX43, DGKB, DGKQ, DKK3, DMP1, DNAH10, DNAI7, DNAJC18, DNASE1L3, DOCK6, DYNLT5, ECM1, EFHB, ELP1, EMC1, ETV7, EXOSC10, F5, FAM114A2, FAM135A, FAM81B, FBP2, FBXO25, FBXO7, FCRL4, FCRLB, FHIT, FMO2, FOXJ3, GAB4, GALR1, GARIN1B, GATA2, GLOD4, GPRC6A, GPS2, GSTP1, H1-3, H2AC1, H2BC1, HAX1, HERC3, HERC5, HEXA, HIPK1, HKDC1, HLA-DRA, HLTF, HPS3, HPS4, HPSE2, ICAM1, IGSF10, IMPG2, IQCE, IRAG2, ITGA11, KAZALD1, KCNT1, KDM4B, KIF26A, KLHL26, KRI1, L3HYPDH, LAMC3, LAPTM4A, LCT, LPCAT1, LRBA, LRIG1, LRP1B, LRP4, LRR1, LRRK1, LRSAM1, LSS, MAML2, MANSC1, MCM10, MCTP1, METTL22, MFAP1, MLXIP, MON2, MORC1, MORN4, MPP3, MSH5, MTHFR, MTOR, MTTP, MX1, MYO15B, MYO18B, MYO1C, MYOM1, MYOM3, NCOA3, NDST1, NEURL1B, NLRP12, NOD2, NOL10, NOTCH4, NRAP, NUP133, OLFML2B, OOEP, OR3A2, OR51A7, OR52R1, OR5M9, OR7G2, OR8J1, OR8K1, PC, PCDHGA2, PCDHGA8, PCDHGB7, PCDHGC5, PDE1B, PER1, PGAP6, PI4K2A, PIGZ, PLAU, PLAUR, PLOD1, PLXND1, PMEPA1, PMFBP1, PML, PNLIPRP2, PNPLA1, PPARD, PPARG, PPARGC1A, PPL, PRODH2, PRPH2, PRR12, PRRC2A, PRRG2, QRSL1, RASSF6, REPS1, REST, RNF183, ROS1, RPGRIP1, RSRP1, SAMD9, SAMD9L, SAPCD1, SAXO6, SDC3, SDHAF4, SELE, SERPINA5, SETD4, SH2B3, SH2D4A, SHROOM3, SLC12A7, SLC16A6, SLC22A10, SLC44A4, SLC45A1, SMOX, SORBS1, SPAG17, SPATA31E1, SPICE1, ST18, STMN1, SURF2, SURF6, SWT1, TAP1, TCF19, TCF20, TCOF1, TDP1, TEKTL1, TET1, THADA, THEM5, THSD7A, THUMPD3, TIAM2, TKTL2, TLR10, TLR6, TMEM94, TMPRSS9, TNS3, TOMM5, TRAK1, TRDN, TRIM25, TRPC7, TRPV4, TTC17, TTC7B, TTK, TUBB3, UBN1, UGT1A9, UGT2A1, UMODL1, USP29, VARS1, VSIR, WDR72, WDR74, WNK1, YTHDC2, ZBTB43, ZFAT, ZGRF1, ZNF250, ZNF44, ZNF554, ZNF625, ZNF76, ZP1, ZSWIM8
Column: gb-2012-13-1-r2-S2.XLSX-418_coding_SNPs-Gene_Symbol
Caption: characterized by research cited in PubMed (the full list is available in Additional file **2**)  Additional file 2List and annotation of 13,841 significant (P < 10-6) SNPs on Ashkenazi-specific principal component, 1,357 SNPs that were used in the initial ancestry informative marker (AIM) analysis, 103 AJ specific AIMs, 417 coding variants from 13,841 SNPs, Genetic Association Database (GAD) annotation  Click here for file

Genes (497): ABCA1, ABCA12, ABCA4, ABCB1, ABCB4, ABCC4, ABCG2, ABL1, ACACA, ACADSB, ACSM1, ADA, ADAM12, ADAMTS13, ADAMTS3, ADCYAP1, ADD1, ADD2, ADH7, ADK, AFP, AGAP1, AGER, AIF1, AKAP9, AKR1C1, ALB, ALDH1A1, ALDH1A2, ALDH2, ALDOA, ALK, ALOX5, ANK1, ANK2, ANKH, ANXA2, APBB1IP, APOB, APOH, APOM, APP, APPL1, ARRB1, ASIC2, ATF6, ATXN1, ATXN2, AURKA, AXIN1, AXIN2, BACH1, BAX, BCL10, BCL2, BICC1, BMPR2, BPI, BRD2, BTNL2, C2, C3, CACNA1A, CACNA1C, CACNA1D, CACNA1H, CACNA1S, CACNG3, CALCR, CALCRL, CALD1, CAMK2G, CAMKK2, CAMTA1, CARD8, CASP7, CASP8, CASR, CAST, CAV2, CCHCR1, CCN4, CD109, CD55, CDH23, CDKN2D, CDSN, CELSR1, CEP290, CFB, CFTR, CHGB, CHL1, CHRM3, CHRM5, CHRNA10, CIITA, CLEC16A, CLEC4M, CLN3, CNDP1, CNTF, COL4A1, COL4A3, COL4A4, COL5A1, COL9A1, COMP, CP, CPB2, CPLX2, CPOX, CPT1A, CREBBP, CRY2, CSTA, CTNNA3, CTSC, CTSG, CYLD, CYP3A43, DAPK1, DCC, DDAH1, DDAH2, DDC, DDIT3, DDX5, DGKH, DIO2, DLC1, DMBT1, DNAI7, DPF3, DPP10, DPYD, DTNBP1, EFEMP1, EGFR, EHMT2, EIF2AK2, ELOVL4, ELP1, ENPP1, EPHB1, EPHB2, ERAL1, ERBB4, ERCC5, ESR1, EXOC4, F11, F13A1, F5, F7, FABP2, FANCA, FAS, FASLG, FBLN5, FBN1, FCGR2A, FCN2, FGF14, FGFR1, FHIT, FMO2, FOXP2, FSHR, FTO, GABBR1, GABRA4, GABRB3, GABRD, GABRG3, GALR1, GAPDH, GATA2, GATA6, GBE1, GCH1, GCLC, GCNT2, GFRA1, GFRA2, GHR, GJA5, GLI2, GNAS, GNB1, GRB10, GRIA4, GRID1, GRIK1, GRIK5, GRIN2A, GRIN2B, GRIN3A, GRK5, GRM7, GRM8, GSR, GSTA4, GSTP1, HAL, HCN2, HDAC4, HEXA, HIP1, HLA-B, HLA-C, HLA-DMA, HLA-DMB, HLA-DQA1, HLA-DQB2, HLA-DRA, HMGCS2, HNF1B, HNF4A, HOMER2, HPN, HPS3, HPS4, HSPA13, HSPA1L, HSPA8, HTR2A, HTRA1, ICAM1, IDE, IGF1R, IGF2BP2, IKZF3, IL15RA, IL21R, IL23R, IL27, IL2RA, INSL3, INSR, INVS, IRAG2, IRF3, IRF4, IRF5, ITGA3, ITPR3, JARID2, KAT2B, KCNA7, KCNB1, KCND3, KCNJ3, KCNJ6, KCNN3, KCNS3, KITLG, KLF12, KLF13, KRAS, KRT86, KYNU, LAMA2, LCT, LDHA, LEF1, LGALS2, LIPA, LITAF, LPA, LRCH1, LRRK1, LTBP2, LZTS1, MAPK8IP1, MC1R, MCHR2, MGST1, MGST2, MGST3, MICA, MICB, MOG, MS4A1, MS4A3, MTHFR, MTMR2, MTNR1B, MTPAP, MTTP, MX1, MYH11, MYL2, MYO5A, MYO7A, MYOZ2, NAT1, NCAM1, NCOA3, NDRG1, NFATC1, NGF, NLRC4, NLRP12, NLRP3, NOD2, NOS2, NOS3, NOTCH4, NPAS2, NPHS1, NRCAM, NRG3, NRGN, NRXN1, OAS3, OCA2, OPRK1, OPRM1, PACRG, PARL, PAX3, PBX1, PCDH15, PCSK6, PDE11A, PDE3B, PDE4D, PDGFRA, PDGFRB, PER1, PI4KA, PKHD1, PLA2G2D, PLA2G4A, PLA2G4D, PLA2G5, PLAGL1, PLAU, PLCE1, PLOD1, PLXNA2, PML, POSTN, POU5F1, PPARA, PPARD, PPARG, PPARGC1A, PRKAG2, PRKCB, PRKCH, PRKCZ, PRKDC, PRKG1, PRKN, PRND, PROS1, PRPH2, PRRC2A, PSMB8, PSMB9, PSORS1C1, PTGDR2, PTGER3, PTGIS, PTGS2, PTK2, PTPN11, PTPRT, PUM3, RAD23B, RAD52, RARB, RASSF8, RET, RFX4, RGS6, ROS1, RPGRIP1, RXRG, RYR2, S100A10, SAR1A, SATB2, SCARB1, SCG5, SCN1A, SCN1B, SCN3B, SCNN1A, SDC3, SEC24C, SELE, SELL, SERPINA5, SERPINA6, SERPINE2, SGCG, SH2B1, SLC10A2, SLC12A1, SLC14A2, SLC19A2, SLC1A1, SLC1A2, SLC1A6, SLC22A1, SLC22A16, SLC22A8, SLC23A1, SLC25A13, SLC2A1, SLC3A2, SLC40A1, SLC45A2, SLC6A18, SLC7A1, SLC7A5, SLC7A8, SLC7A9, SLCO2A1, SLCO2B1, SLIT2, SLIT3, SMAD2, SNAP29, SNTB1, SNTG1, SOAT1, SOCS5, SORBS1, SORL1, SPAST, SPINK5, SPINK7, SRD5A2, SREBF2, SSPN, ST8SIA4, STIM1, SYN3, TACR1, TAP1, TBX1, TCF19, TCF4, TCOF1, TERT, TFPI, TGFA, TGFBR2, TGM1, THPO, THRB, TLR1, TLR10, TLR6, TMPRSS2, TNFRSF19, TNXB, TOX, TPK1, TRHR, TSHR, TTK, TUB, TXN, UGCG, UGT1A1, UGT1A10, UGT1A3, UGT1A4, UGT1A6, UGT1A7, UGT1A8, UGT1A9, UMOD, USH1C, USH1G, USH2A, USP24, VAMP7, VCAN, VDR, VIP, VWF, WNK1, WNT2, WRN, XIRP2, XRCC1, XYLT1, ZBTB16, ZFHX3, ZFPM2, ZP1
Column: gb-2012-13-1-r2-S2.XLSX-Genetic_association_database-Gene

Genes (14): ABCB1, CFTR, DKK3, GSTP1, HLA-DRA, LCT, MC1R, MTHFR, NOD2, PER1, PLAU, PPARG, PPARGC1A, SH2B3
Column: gb-2012-13-1-r2.nxml--Gene
Caption: Of the SNPs crossing the threshold boundary (P < 10-6) for association to C**3**  Fifteen coding variants with functionally characterized SNPs crossing the threshold (P < 10-6) for association with C3 scoresCFTRABCB1GSTP1MTHFRPPARGMC1RPLAUPER1ALF1HLA-DRASH2B3DKK3LCTPPARGC1ANOD2

Paper: PMC3334583
